Paper: PMC5547970
Source: Rummagene, which extracts columns of genes from supplementary tables. Genes are given as human symbols even where the study used another organism, and not in the table's order.

Column: ijmm-40-03-0647.nxml--Downregulated_genes_in_the_DP_tissue
Caption: downregulated genes in the DP tissues (compared with the PDL tissues) are shown in **Table II**  Up- and downregulated genes in the DP tissues (compared with the PDL tissues)Gene symbolCTSKADAMTS14DTLSRPX2ESYT3FAPATP10ACOL4A1BGLAP; PMF1-BGLAP; PMF1LOXL2ITGA11SPP1MTHFD2COL16A1RBP4GPR1NNMT; LOC101928916COL17A1MTHFD2P7; MTHFD2CHADSEMA7ADNM1CA12COL4A2COL6A1MIR21; VMP1MMP19SCARA5MIR155HG; MIR155CDCP1TNFRSF21MYO1DNBL1; MINOS1-NBL1GABRB2RN7SKP137MMP3CORO6CD109PTH1RCDH23; LOC100653137CHRNA9ACP5ANLNACANANGPTL2PTPN22MKI67ZNF385AMMP9COL6A3SRPXCOL13A1AKR1C2; LOC101930400COL6A2COL12A1MAFBAIM1DPP4XG; XGY2LAMA3CDC6LAMC2PNMA2GPNMBXPNPEP2COL5A1ASPMSLC38A5ATP6V0D2LRRC15FGF9STXBP6MEOX1INHBAPTHLHRCN3F5TOP2APRSS35BMP3BCL11BCOL11A1WNT2DKK2BMP8ATGFB3CXCL13CXCL2CXCL8CXCR1TNNIBSPCPA3IGF1IL1βPLCB1CST1CST4LYZSELEPPARGFASMMP2CDK6IL7CD4CD1CANPEPLIF
Genes (98): ADGRG2, AGPAT4, AJAP1, ALDH1A3, AMBN, ANO1, ATF7IP2, ATP1A2, B3GALT1, BMP5, BMP6, BMP7, BMPR1B, CABCOCO1, CAPN6, CCDC148, CCN4, CDH12, CHMP4C, CLDN10, CLDN11, CLU, CLXN, CNTN1, CNTNAP4, COL11A2, CPA6, CTNNA2, CYFIP2, DHRS3, DIPK1C, DLX3, DMP1, DSPP, DTNBP1, DYNC1I1, ELAPOR1, EPHA5, FBLN2, GABRB1, GABRG1, GLB1L3, GPR63, GRPR, HOMER2, HYAL4, ITGA2, ITGA4, ITGA8, KANK1, KCNK2, KCNN4, KITLG, LGR5, MET, MND1, MOB3B, MYO16, NABP1, NECTIN3, NEGR1, NES, NOS1, NRXN1, PHEX, PLCD4, PLPPR5, PTPRU, PXDNL, PYGL, RARRES1, RASSF2, RELN, RETREG1, RHOU, SCARA3, SCIN, SCN8A, SEMA3E, SH2D4A, SLC12A2, SLC16A4, SLC1A1, SLC2A13, SORBS2, SPOCK3, STK33, TF, TGFB1, TGFB2, TIAM1, TMEM132B, TMEM156, TMEM38B, TRIM36, UNC80, VIT, WNT5A

Column: ijmm-40-03-0647.nxml--Unnamed_4
Genes (97): ACAN, ACP5, ADAMTS14, ANGPTL2, ANLN, ANPEP, ASPM, ATP10A, ATP6V0D2, BCL11B, BMP3, BMP8A, CA12, CD109, CD1C, CD4, CDC6, CDCP1, CDK6, CHAD, CHRNA9, CMKLR2, COL11A1, COL12A1, COL13A1, COL16A1, COL17A1, COL4A1, COL4A2, COL5A1, COL6A1, COL6A2, COL6A3, CORO6, CPA3, CST1, CST4, CTSK, CXCL13, CXCL2, CXCL8, CXCR1, DKK2, DNM1, DPP4, DTL, ESYT3, F5, FAP, FAS, FGF9, GABRB2, GPNMB, IBSP, IGF1, IL7, INHBA, ITGA11, LAMA3, LAMC2, LIF, LOXL2, LRRC15, LYZ, MAFB, MEOX1, MKI67, MMP19, MMP2, MMP3, MMP9, MTHFD2, MYO1D, PLCB1, PNMA2, PPARG, PRSS35, PTH1R, PTHLH, PTPN22, RBP4, RCN3, SCARA5, SELE, SEMA7A, SLC38A5, SPP1, SRPX, SRPX2, STXBP6, TGFB3, TNFRSF21, TNN, TOP2A, WNT2, XPNPEP2, ZNF385A
